Gene lists read by software from the paper's tables and supplementary files (Rummagene). Names were converted to human gene symbols, whatever the organism studied; row order is not kept.

Genes (5): ALOXE3 HGF IRF4 KLK15 SOCS4
Column: pone.0103593.s002.docx-0-Gene
Caption: database [40] and checked the LD between the potential functional SNPs and our findings. **Table S2**  Potential functional SNPs which has a LD with SNPs in SOCS4, HGF, TSLP and gene in GSEA-SNP (r2>0.8). (DOCX)  Click here for additional data file

Paper: PMC4116221
